Source: Rummagene, which extracts columns of genes from supplementary tables. Genes are given as human symbols even where the study used another organism, and not in the table's order.

Genes (5): C3, C4A, F7, SLC10A4, SLC25A5
Column: fnins-15-744762.nxml--Channel
Caption: band that were mainly centered over midline central and parieto-occipital cortices (Figure 3 and **Table 2**)  Paired t-test statistics for absolute spectral power during RSEO comparing the THC and placebo conditionC3C4CzFzP4PzF7POT3

Paper: PMC8520987
